Paper: PMC8800370
Gene lists read by software from the paper's tables and supplementary files (Rummagene). Names were converted to human gene symbols, whatever the organism studied; row order is not kept.

Column: NIHMS1769771-supplement-Supplemental_Table_1.xlsx-all_methylated_Kmeans-Unnamed_19
Caption: Clusters 1–8 are K-means clustering to identify groups of closely associated genes listed in **Table S1**
Genes (1204): ABCB10 ABCB7 ABCG4 ABL1 ABL2 ABLIM1 ABO ABRACL ABTB3 ACADVL ACAP2 ACOT2 ACOT7 ACTG1 ACTL10 ACTN1 ACVR1 ADGRL1 ADNP ADORA3 ADRA2A ADRA2B ADRM1 ADSL AEBP1 AFAP1L2 AFF1 AGR3 AHDC1 AKAP13 AKIP1 AKNAD1 AKTIP ALG11 ALOX5AP AMFR AMIGO2 AMPD3 AMZ2 ANK2 ANKLE2 ANKRD36C ANKRD44 ANKRD50 ANKRD52 ANXA2R ANXA4 ANXA7 AOAH AP1S3 APBB1IP ARAP2 ARFGAP3 ARHGAP15 ARHGAP19 ARHGAP21 ARHGAP23 ARHGAP25 ARHGAP26 ARHGAP33 ARHGEF17 ARHGEF18 ARHGEF19 ARHGEF3 ARID3A ARID3B ARID5B ARL8A ARMC5 ARRB1 ARRB2 ARRDC3 ASCL5 ASF1A ASPH ATAD1 ATAD2 ATM ATN1 ATP10A ATP1A3 ATP5F1D ATP5ME ATP6V0C ATP6V0E2 ATP6V1G3 ATP6V1H ATP9B ATR ATRAID ATXN2L ATXN7 ATXN7L3 AUH B4GAT1 BACH2 BAG3 BAIAP2 BCAR1 BCAR3 BCAT1 BCL11A BCL11B BCL2 BCL2L12 BCL2L14 BCL3 BCL6 BCL7A BCL9 BCL9L BEST4 BICDL1 BIRC2 BMI1 BMP2K BMPER BORCS5 BPTF BRAT1 BRME1 BTG2 BTLA C10orf105 C12orf57 C1orf105 C1orf159 C1orf162 C3orf18 C6orf52 CA6 CABIN1 CACHD1 CAMK2G CAMK4 CAMKMT CAPN10 CARM1 CARNS1 CASP10 CASP2 CASP3 CASP6 CASZ1 CAVIN3 CBFB CBX7 CCDC102A CCDC24 CCDC66 CCDC69 CCDC71L CCDC85B CCDC88C CCK CCL1 CCM2 CCND2 CCND3 CCR4 CCR7 CCR9 CCSER2 CD200R1 CD248 CD5 CD6 CD63 CD79A CD8A CDC14A CDC7 CDH24 CDHR2 CDK10 CDK17 CDK5R1 CDK6 CDKN2A CDKN2B CDNF CELF1 CELF2 CELSR3 CEMIP2 CEP170 CEP85L CERCAM CERS6 CES4A CFAP36 CHD7 CHD9 CHI3L2 CHIC2 CHPF2 CHRDL2 CHSY1 CIC CILK1 CIP2A CIRBP CISH CIZ1 CLASP2 CLEC11A CLEC16A CMA1 CMC1 CMTM8 CNOT3 CNOT6L CNTFR COL4A5 COMMD3 CORO1C CPD CPT1A CREB1 CREB3 CREBBP CRLF3 CRTC3 CRYBG1 CSF2 CSGALNACT1 CSK CSNK1G2 CTBP2 CTDNEP1 CTDSP1 CTDSP2 CTSC CTSK CXCR4 CXCR5 CYFIP2 CYP2E1 CYTH1 CYTIP DAGLA DAPP1 DBP DCAF5 DDHD1 DDIT4 DDR1 DENND2D DERL1 DESI1 DGCR8 DGKA DGKD DHH DHRS12 DHRS3 DHX15 DIDO1 DIP2A DLX1 DMRTB1 DNAJB12 DNAJC1 DNAJC13 DNAJC5B DNM1 DNMT3A DOCK10 DOCK9 DOK2 DPP9 DRAP1 DRC11 DRD4 DST DTHD1 DTX1 DTX2 DUSP4 DUSP6 DUSP7 DVL2 DYRK1A DYRK2 EBF2 EDC4 EDN2 EEF2KMT EEIG1 EFNA3 EFNB2 EFR3A EGLN2 EHBP1L1 EIF5A ELK3 ELMO1 EOMES EP300 EPAS1 EPB41 EPB41L2 EPB41L5 EPHX4 EPPK1 EPS8L2 ERAP1 ERAP2 ERI3 ESYT2 ETHE1 ETS1 ETV4 ETV6 EVI5L EVL FAM117A FAM117B FAM178B FAM241A FAM53B FAM9B FANCC FBLN5 FBLN7 FBRS FBXO11 FBXW10B FBXW7 FCHO2 FCMR FDX1 FEN1 FEZ2 FGD2 FGD3 FGF11 FIBIN FILIP1L FIP1L1 FKBP2 FKBP5 FKRP FLOT1 FLOT2 FMNL3 FNBP1 FNDC4 FOSL1 FOXK1 FOXO3 FOXP1 FST FTCD FTSJ1 FURIN FUT1 FXN FYB1 FYN FZD1 FZR1 GAB2 GABARAPL2 GADD45A GADD45G GALE GALNT11 GALNT18 GARIN3 GAS7 GATA2 GATA5 GATAD2B GATD1 GCNT3 GFI1 GFOD1 GGNBP2 GIGYF1 GIMAP1 GIMAP1-GIMAP5 GIMAP5 GJA10 GK GK3 GLIPR1 GLIS2 GLMN GLUD2 GNAQ GNAS GNB1 GNB2 GNPDA1 GOLGA8J GOLM1 GOLM2 GPAT4 GPR108 GPR132 GPR137 GPR15 GPR155 GPR17 GPR171 GPR3 GPR35 GPR65 GPX4 GRAMD1A GRAMD1B GRAP GRAP2 GRAPL GRWD1 GSE1 GSG1L GSK3A GSTK1 GSTP1 GTSF1L GUCY1A1 GZMM H2AC13 HADH HAT1 HBP1 HDAC4 HDAC5 HDGFL3 HECA HECTD1 HELB HELZ HERC1 HES1 HES7 HIPK3 HIVEP1 HIVEP2 HLA-B HMGB1 HNRNPAB HNRNPD HNRNPL HNRNPU HNRNPUL1 HNRNPUL2 HOOK3 HOXD13 HPCAL1 HPGD HRAS HRC HRH3 HS3ST1 HS6ST1 HSDL1 HSPA13 HUS1B HYAL3 HYOU1 ICOSLG IER5 IER5L IFITM1 IFITM10 IFITM2 IFITM3 IFNG IFT38 IFT57 IGSF6 IKZF1 IKZF2 IKZF4 IL10RA IL12RB2 IL16 IL1R2 IL2RA IL6ST IL7R IMPA2 INAFM1 INPP4A INPP4B INPP5D IPO5 IQGAP2 IRF2BP2 IRF4 IRX5 ITGAE ITGAX ITGB1 ITGB5 ITIH6 ITK ITM2A ITM2B ITPKB ITSN2 JAK1 JAKMIP1 JAML JARID2 JMJD1C JUNB JUND KAT2B KAT6A KCMF1 KCNA2 KCNH2 KCNJ10 KCNN4 KCTD1 KCTD10 KCTD17 KCTD7 KDF1 KDM2A KDM3A KDM4C KDM8 KEAP1 KIAA0319L KIAA1671 KIF12 KIFC1 KL KLC4 KLF10 KLF11 KLF12 KLF13 KLF7 KLHL22 KLHL26 KLHL3 KLHL32 KLHL5 KLHL6 KLRG1 KMT2B KPNA3 KRTAP21-3 LAPTM5 LARP1 LASP1 LBH LBR LCK LDB1 LDLRAD4 LDLRAP1 LEAP2 LEF1 LEPROTL1 LINGO1 LIX1L LMO7 LNPEP LPAR3 LPCAT3 LPP LRCH1 LRIG1 LRMDA LRP2BP LRRC32 LRRC43 LRRC8D LRRN3 LSM12 LST1 LTB LTBP3 LY9 MAD1L1 MAF MAFK MAGEF1 MAGIX MAN1A2 MAP2K1 MAP2K6 MAP3K20 MAP4K4 MAPK1 MAPK12 MAPKAPK2 MAPKAPK3 MARCKSL1 MAST4 MAT2A MATCAP1 MBLAC1 MBNL1 MBP MBTD1 MCFD2 MCOLN1 MCOLN2 MCUB MEAK7 MED13L MEF2A MEF2D MEIS3 MEPCE METTL2B MFHAS1 MGAT1 MGAT4A MICAL2 MIDN MINDY3 MISP3 MKNK2 MKRN2 MLLT10 MLLT3 MLXIP MMP17 MMP24 MOAP1 MOB3C MOSPD3 MOV10 MPP7 MRC2 MRNIP MRPL12 MRPL14 MRPL23 MRPS5 MRPS6 MRTFA MSI2 MSL2 MTERF4 MTIF3 MTM1 MTMR10 MTREX MTRF1 MTSS1 MTUS1 MTX1 MYB MYC MYLIP MZT2B N4BP1 N4BP3 NAA50 NABP1 NAIF1 NAMPT NARF NAT14 NBAS NBEA NBPF8 NCAPD2 NCK2 NCOA2 NDUFAF8 NDUFV2 NEK7 NELL2 NEURL4 NFYC NGLY1 NHERF1 NIN NIPBL NKX2-3 NLK NLRC5 NME5 NMT2 NOL4L NOSIP NR1D1 NR1H3 NR2E1 NR2F2 NR4A2 NRARP NREP NRIP1 NSD1 NSD2 NSFL1C NSL1 NSMCE1 NSUN7 NT5C1A NTMT1 NTNG2 NUCB2 NUDT16L1 NXPH3 NYX OAT OAZ1 OAZ2 OBI1 ODF2 OGFRL1 OR10AD1 OR10W1 OR2AG2 OSBPL3 OTUB1 OXNAD1 PABPC3 PAGR1 PALM3 PAN3 PAPPA2 PAQR8 PARP8 PAX9 PBX2 PCNX1 PCNX2 PCNX3 PCSK5 PDCD4 PDCD6IP PDCL PDE3B PDE4B PDE4D PDE7A PDE8A PDGFB PDGFRL PDS5B PDXDC1 PEAK3 PELI3 PELO PEX5L PFDN1 PFN1 PHACTR2 PHEX PHF13 PHF21B PHF23 PHF7 PHIP PHLDB3 PIANP PIAS4 PIK3C2B PIK3CD PIK3CG PIK3IP1 PIK3R5 PIM1 PIM2 PIM3 PIP4K2A PIP5K1C PITPNA PITPNC1 PJA2 PKIG PKM PKNOX2 PLAC8 PLCL1 PLCL2 PLD6 PLEC PLEKHA2 PLEKHF1 PLEKHF2 PLEKHM2 PLEKHO1 PLPP5 PLTP PLXNA1 PLXNA4 PLXNB1 PNISR PNKD PNRC1 POLD2 POLR2E POLR3H POMGNT1 PPIAL4F PPID PPP1CB PPP1CC PPP1R16B PPP2R5B PPP2R5C PRAG1 PRCP PRDM1 PRDM13 PRDM14 PRDM8 PREP PREX1 PRKACB PRKCB PRKCQ PRMT2 PRMT2IP PRPF40B PRR18 PRR36 PRR5L PRRC2B PRUNE2 PSMA1 PSMG1 PTDSS2 PTER PTGER2 PTGER4 PTGES2 PTGES3 PTMS PTP4A3 PTPA PTPN18 PTPN4 PTPRC PTPRJ PVRIG R3HDM1 RAB11A RAB11FIP2 RAB11FIP4 RAB37 RAB3GAP1 RAB43 RAB8B RABAC1 RAD54L RAI1 RALY RANBP9 RAP1GAP RAP1GAP2 RAP2B RAPGEF6 RARA RARG RASD2 RASGRP1 RASSF2 RBL2 RBM20 RCAN3 RCBTB1 RCBTB2 RCOR1 RCSD1 REPS1 RERE RFFL RFPL3 RFTN1 RGL2 RGMA RGPD6 RGS10 RGS14 RHOF RHOT2 RIF1 RIN3 RING1 RIPOR2 RMI1 RNASEK RND2 RNF10 RNF144A RNF145 RNF223 RNF31 RNF8 RORA RPA1 RPA3 RPL15 RPS2 RPTOR RRAS RRM1 RTN3 RTN4 RTP4 RUFY3 RUMY4 RUNDC3B RUNX1 RUNX2 RUNX3 RXRA RYBP S1PR1 SAE1 SAMD13 SAMD3 SAMD4A SAMD4B SAMHD1 SAMSN1 SAR1A SARAF SATB1 SCAF11 SCARB2 SCML4 SCRIB SCYL1 SDK1 SEC31B SELPLG SEMA4D SERINC5 SERP2 SERPINB6 SERTAD1 SERTAD2 SERTAD3 SESN1 SETD1B SF1 SFXN5 SGMS1 SGSM2 SGTB SH2B1 SH3BP5 SIRPG SIX5 SKAP1 SKI SKIDA1 SLA SLC12A6 SLC12A7 SLC16A3 SLC16A7 SLC19A1 SLC22A31 SLC25A12 SLC29A1 SLC35G3 SLC39A10 SLC3A2 SLC40A1 SLC43A1 SLC7A10 SLC7A6 SLFN11 SLFN5 SLK SMAD3 SMAD7 SMAP1 SMARCA2 SMARCD3 SMG6 SMPD1 SMURF2 SNORC SNRK SNRPD3 SNTB2 SNX17 SOCS1 SOCS3 SORL1 SOX18 SP2 SPATA19 SPATA31C2 SPINK2 SPOCK2 SPRED2 SPTBN1 SREBF1 SRGAP2 SRPK2 SRSF9 SSBP2 SSBP3 SSBP4 SSH1 SSH2 SSTR3 ST14 ST3GAL1 ST3GAL2 ST6GAL1 ST8SIA1 ST8SIA6 STAT4 STK11 STK17A STK17B STN1 STRN STT3B STX16 STYX SUMO2 SUN5 SUSD3 SVIL SVOPL SYNCRIP SYNE1 SYNGAP1 TAF4 TAPT1 TAS2R13 TAS2R46 TBC1D10A TBC1D10C TBC1D24 TBC1D2B TBL3 TC2N TCF12 TCF7 TCHP TCOF1 TCP11L2 TECR TENT4A TESPA1 TET3 TFAP4 TFDP2 TFR2 TGFB1 TGFB3 TGFBR1 TGFBR2 TGFBR3L THAP12 THEMIS TIAM1 TIGD3 TLE3 TLE4 TLK1 TM9SF3 TMBIM1 TMEM131L TMEM163 TMEM204 TMEM242 TMEM245 TMEM250 TMEM255B TMEM38B TMEM63A TMEM65 TMPRSS6 TMSB10 TMT1A TMUB1 TNF TNFAIP8 TNFRSF11A TNFRSF13C TNFSF10 TNFSF14 TNFSF8 TNRC6B TNRC6C TOM1L2 TOX TOX2 TP63 TPI1 TPM4 TPRG1L TPRN TRA2A TRABD2A TRAF3IP2 TRAK1 TRAP1 TRAPPC3 TRAT1 TRERF1 TRIB2 TRIM62 TRIM71 TRIM8 TRIOBP TRMO TRMT11 TSC22D2 TSEN2 TSPAN5 TSPAN7 TTC24 TTC9 TUBA3E TUT4 TWSG1 TXK TXNDC11 TXNIP UBA1 UBAC2 UBE2E1 UBE2H UBE2Q1 UBE2T UBL3 UBTD2 UBTF UCP3 UGP2 UNC93B1 USF3 USP20 USP35 USP46 VAMP5 VANGL2 VAPA VDR VGLL4 VPS26A VPS37B VPS37D VPS50 VRK2 VSIR VTA1 WAS WASL WBP1L WBP2 WDFY2 WDR82 WIPF1 WIZ WNT9A WRAP73 XPNPEP1 XPNPEP2 XPO6 XPO7 XYLT1 YBX2 YY1 ZBTB16 ZBTB4 ZBTB7A ZC3H12A ZC3HAV1 ZCCHC3 ZDHHC13 ZDHHC2 ZEB1 ZFAND3 ZFAT ZFP36 ZFP36L1 ZFPM1 ZFYVE21 ZHX2 ZMIZ1 ZMYM4 ZNF148 ZNF24 ZNF358 ZNF384 ZNF385A ZNF407 ZNF423 ZNF516 ZNF609 ZNF639 ZNF644 ZNF687 ZNF704 ZNF778 ZNF787 ZNFX1 ZZZ3

Column: NIHMS1769771-supplement-Supplemental_Table_1.xlsx-Week3_demethylated_Kmeans-Unnamed_19
Caption: Clusters 1–8 are K-means clustering to identify groups of closely associated genes listed in **Table S1**
Genes (2221): AAGAB AAK1 ABAT ABCA4 ABCB10 ABCC1 ABCC12 ABCG1 ABHD17B ABHD2 ABHD6 ABL2 ABLIM2 ABRAXAS1 ABTB3 ACBD5 ACKR4 ACOT11 ACOX3 ACOXL ACP3 ACSF3 ACSL1 ACSL5 ACSL6 ACSM2B ACTB ACTBL2 ACTN4 ACTR2 ACTR3C ACTR5 ACTR6 ACVR2A ACYP2 ADAM19 ADAMTS13 ADAP1 ADAT1 ADAT2 ADCY4 ADGRA3 ADGRF3 ADGRG1 ADGRG6 ADGRL4 ADH7 ADIPOR2 ADO ADORA2A ADRB2 ADRM1 ADSS2 ADTRP AEBP2 AFAP1L2 AFF1 AFF3 AFG1L AFG2A AGFG2 AGK AGPAT3 AGR3 AGTPBP1 AHDC1 AHI1 AIG1 AIM2 AKAP11 AKAP13 AKAP6 AKIRIN2 AKNA AKT3 AKTIP ALDH3B2 ALOX12 ALX1 AMD1 AMIGO2 AMN1 AMZ1 AMZ2 ANGPT1 ANGPT2 ANGPTL2 ANGPTL4 ANGPTL6 ANK1 ANK2 ANK3 ANKFY1 ANKH ANKRD22 ANKRD28 ANKRD30A ANKRD33B ANKRD36C ANKRD46 ANKRD6 ANKRD60 ANKRD61 ANKS1B ANO5 ANO6 ANP32A ANP32D ANTXR2 ANXA10 ANXA11 ANXA2 ANXA3 ANXA4 ANXA5 AOAH AOPEP AP1M1 AP1S3 AP3M1 AP3S2 APBA2 APEH APLP2 APOA1 APOBEC3G APOBEC3H ARAP2 ARAP3 ARFGAP2 ARFGAP3 ARFIP1 ARG1 ARHGAP18 ARHGAP24 ARHGAP25 ARHGAP26 ARHGAP29 ARHGAP35 ARHGEF16 ARHGEF18 ARHGEF28 ARHGEF3 ARHGEF37 ARHGEF7 ARID3A ARID3B ARID5B ARK2N ARL3 ARL4A ARL4C ARL5A ARMC9 ARPC2 ARRDC2 ARSA ARSB ASAH2 ASB1 ASB14 ASPH ASRGL1 ASTL ASXL1 ASXL2 ATAD1 ATG12 ATG14 ATG16L1 ATG5 ATG7 ATIC ATP10D ATP11C ATP13A3 ATP1A1 ATP1A3 ATP1B1 ATP2A2 ATP2B4 ATP4B ATP5MC3 ATP6V1B2 ATP6V1C1 ATP6V1C2 ATP6V1H ATP8A1 ATP8B1 ATP8B4 ATP9A ATP9B ATXN1 ATXN10 ATXN7L1 AVL9 AVPR1A AXIN1 AZI2 B3GALNT2 B3GALT2 B3GAT1 B3GNT2 B3GNT3 B3GNT5 B4GALT5 BABAM2 BACH2 BAG3 BAIAP2L1 BANK1 BANP BARD1 BATF BCAR3 BCAT1 BCL11B BCL2 BCL2L10 BCL2L11 BCL2L15 BCR BEND5 BFSP1 BICDL1 BIRC3 BLACAT1 BLZF1 BMERB1 BMP2K BMP4 BMPER BMPR1B BORCS5 BPHL BPI BRDT BRIP1 BTBD3 BTD BTLA BTNL8 C10orf105 C12orf75 C19orf12 C19orf84 C1QL2 C1QTNF3 C1orf21 C1orf210 C2CD4D C2CD5 C3orf38 C6orf52 C7orf25 C9orf72 CA12 CA3 CAB39 CABCOCO1 CABIN1 CABLES1 CABYR CACHD1 CADM2 CALHM4 CALM2 CAMK2D CAMSAP1 CAND1 CAPN12 CAPN2 CAPZA2 CARD16 CARD8 CARHSP1 CARMIL3 CASK CASP8 CASS4 CAST CATSPERB CAV1 CAVIN3 CBLB CBR4 CBY2 CCBE1 CCDC12 CCDC146 CCDC178 CCDC190 CCDC196 CCDC34 CCDC57 CCDC6 CCDC71L CCDC74A CCDC74B CCDC80 CCDC85A CCDC88C CCDC93 CCDC97 CCL1 CCL18 CCL20 CCL4 CCL5 CCN4 CCN6 CCNB2 CCND2 CCNE1 CCNG2 CCNY CCR2 CCR3 CCR5 CCR9 CCSER1 CD2 CD226 CD247 CD27 CD274 CD28 CD2BP2 CD320 CD34 CD37 CD38 CD44 CD5 CD52 CD70 CD80 CD84 CD86 CD8B CD96 CDADC1 CDC123 CDC27 CDC42EP3 CDC42SE2 CDC50A CDC7 CDCA7 CDH11 CDH17 CDH18 CDH2 CDH5 CDH8 CDK5RAP2 CDK6 CDKAL1 CDKN2B CDRT15 CDYL CDYL2 CEACAM1 CEACAM16 CEBPD CELF2 CEMIP2 CENPC CENPE CENPO CEP128 CEP78 CERS6 CFAP107 CFAP144 CFAP20DC CFAP299 CFAP54 CFAP90 CFH CFLAR CGAS CHAC2 CHAF1B CHCHD1 CHCHD10 CHD5 CHD9 CHGB CHMP1B CHN1 CHORDC1 CHRAC1 CHRM2 CHRM3 CHST11 CHST12 CHST2 CHST3 CHSY1 CIAO1 CIB1 CIB3 CIITA CIMAP2 CISD1 CISD3 CIT CKAP2L CKS2 CLDN17 CLDN23 CLDN8 CLDND1 CLDND2 CLEC16A CLEC4M CLIC3 CLIC4 CLIC5 CLMP CLNK CLNS1A CLXN CMAS CMC1 CMC2 CMIP CMTM7 CNIH4 CNMD CNNM4 CNOT12 CNOT2 CNOT6L CNR2 CNTN1 CNTN4 CNTN5 CNTN6 CNTNAP4 COCH COG2 COG3 COG4 COL5A2 COL8A1 COLGALT2 COMMD4 COP1 COPG2 COPS8 COQ8B CORT COTL1 COX11 COX18 COX6A2 COX8C CP CPA6 CPNE2 CPNE5 CPPED1 CRAMP1 CRBN CRCP CREB1 CREG2 CREM CRTAM CRTC3 CRYGN CRYL1 CSF1R CSF3R CSGALNACT1 CSGALNACT2 CSMD3 CSNK1D CSNK1G3 CSNK2A1 CSRNP3 CST11 CST5 CST7 CT55 CTDSPL CTLA4 CTNND2 CTSB CTSC CTSS CTTN CUBN CUL4A CX3CR1 CXCL11 CXCL13 CXCR4 CXCR6 CYB5B CYBRD1 CYCS CYLC2 CYP20A1 CYP2B6 CYP2R1 CYP3A4 CYP3A7 CYRIA CYSLTR2 CYTH1 CYTH4 DAG1 DAGLA DAOA DAP DAPP1 DBNDD1 DCAF4 DCAF4L2 DCAF8 DCC DCN DCP1B DCTN6 DDHD1 DDI2 DDX10 DDX43 DEDD2 DENND10 DENND1B DENND1C DENND3 DENND4C DENND6A DEPDC1 DGKB DGKG DGKH DGUOK DHFR DHODH DHRS12 DHX15 DHX35 DIAPH1 DIP2A DIP2B DIPK1A DIPK2A DLG1 DLX6 DMAC1 DMBT1 DMRTA1 DMRTA2 DMRTB1 DNAAF1 DNAAF11 DNAH1 DNAH5 DNAJA2 DNAJB12 DNAJB4 DNAJB6 DNAJC7 DNAL4 DNM1 DNMT1 DNPH1 DNTTIP1 DOCK10 DOCK2 DOCK4 DOK1 DOK2 DPF3 DPM2 DPY19L1 DPYSL2 DR1 DRC11 DRD3 DST DTHD1 DTL DTNB DTWD1 DUSP10 DUSP12 DUSP16 DUSP2 DUSP4 DUSP5 DUSP6 DUT DYM DYNC1I1 DYNC2H1 DYNLL1 DYNLRB1 DYRK1A DYSF E2F3 EBPL ECE1 ECRG4 EDARADD EDDM13 EDIL3 EDN1 EDN2 EDRF1 EED EFCAB12 EFHD2 EFNA5 EFNB2 EFR3A EGFR EGR3 EIF3A EIF3H EIF4E EIF4ENIF1 EIF4G3 ELAVL4 ELF1 ELK3 ELL2 ELMO1 ELOVL6 ELP3 EML3 EMSY ENPP6 EOGT EOMES EPAS1 EPB41L3 EPB42 EPC2 EPG5 EPHA3 EPHA7 EPHB3 EPS15 EPS15L1 EPS8L3 ERC1 ERCC4 ERCC6L2 ERGIC1 ERI1 ERICH1 ESF1 ESM1 ESYT2 ETDA ETFBKMT ETS1 ETV1 ETV5 EVA1C EVL EVPLL EXT1 F12 F13A1 F2R F5 FABP5 FAF1 FAHD2B FAM107B FAM110A FAM110B FAM110C FAM117A FAM117B FAM131B FAM133A FAM133B FAM151B FAM170A FAM184A FAM193A FAM234A FAM3C FAM9B FANCC FARP2 FASLG FBLN2 FBLN7 FBRSL1 FBXL22 FBXO10 FBXO22 FBXO32 FBXO33 FBXO34 FBXO48 FBXO5 FBXW11 FCER2 FCGR3A FCGR3B FDX1 FGD4 FGD6 FGF13 FGFBP1 FGFBP2 FGFR1 FGGY FGR FHAD1 FHIP1A FIGN FILIP1 FILIP1L FLNB FLRT3 FLT1 FLVCR1 FLVCR2 FNDC3B FNDC9 FNIP2 FOXC1 FOXJ1 FOXK2 FOXN3 FOXO1 FOXP1 FRMD8 FRMPD3 FSCB FSCN1 FSD1L FST FTO FURIN FUT8 FXYD6 FYB1 FYB2 FYCO1 FYN FZR1 GABARAPL1 GABRA2 GABRG1 GABRG2 GAL3ST2 GALC GALK2 GALM GALNT1 GALNT2 GAN GARNL3 GAS7 GATA3 GATB GBF1 GCNT1 GCNT2 GDNF GFI1 GFOD1 GFPT2 GGA2 GGA3 GGACT GGTA1 GJA1 GK5 GLMN GLS GLUD1 GLYAT GLYATL1B GMCL1 GMDS GMPR GNA12 GNB4 GNE GNGT2 GNLY GNPDA1 GNS GOLGA3 GOLGA8A GOLIM4 GOLM1 GOLPH3 GPAT2 GPATCH2 GPBP1 GPD2 GPM6A GPR143 GPR15 GPR18 GPR183 GPR25 GPR52 GPR68 GPR87 GPRIN3 GRAMD1B GRAMD2B GRAMD4 GRB10 GREM2 GRHL1 GRHPR GRIA2 GRIK2 GRIK4 GRK3 GRK5 GRSF1 GSE1 GSTT2B GTSF1L GXYLT1 GYG1 GZMA GZMB GZMH GZMK H1-7 H1-8 H3-5 H3C11 H3C8 H4C9 HACE1 HAPSTR1 HAUS1 HAVCR1 HAVCR2 HBS1L HDC HDGFL3 HEATR5A HEG1 HELZ HEXB HEY1 HGSNAT HHAT HIBADH HIBCH HIC1 HIF1A HILPDA HINT1 HIVEP1 HIVEP3 HK3 HMBOX1 HMG20A HMGA1 HMGB1 HMGB2 HMGCS1 HNF1B HNRNPA3 HNRNPD HNRNPF HNRNPK HNRNPL HNRNPLL HOPX HORMAD1 HPGD HPGDS HS6ST1 HSBP1L1 HSF2 HSH2D HSP90AA1 HSPA12A HSPA13 HSPD1 HSPH1 HTR1A HTR6 HVCN1 IAH1 IBTK ICA1 ICAM2 ICE1 ICOS ICOSLG ID1 ID3 IER2 IFI16 IFNAR2 IFNG IFNGR1 IFNLR1 IGF2R IGSF21 IGSF3 IKZF3 IL10 IL10RA IL13 IL15RA IL17REL IL18RAP IL19 IL1A IL1R1 IL1RAP IL1RN IL21R IL22 IL2RB IL3 IL33R IL37 IL38 IL4R ILDR1 ILKAP ING1 INHBA INO80D INPP4A INPP5F INPPL1 INSIG1 INSL6 IPCEF1 IQGAP1 IQGAP2 IQSEC1 IRAG2 IRAK1BP1 IREB2 IRF1 IRF2BPL IRF4 IRF6 ISG15 ISYNA1 ITCH ITFG1 ITGA2 ITGAD ITGAE ITGAX ITGB1 ITGB5 ITGBL1 ITPKA ITPKB ITPR2 IYD JADE1 JAKMIP1 JARID2 JAZF1 JMJD1C KANK1 KATNB1 KBTBD7 KBTBD8 KCNA1 KCNAB2 KCNB1 KCNC3 KCNE1 KCNG2 KCNH3 KCNH8 KCNIP2 KCNIP4 KCNJ13 KCNJ2 KCNK1 KCNK13 KCNK5 KCNK9 KCNQ5 KCTD1 KCTD16 KCTD4 KCTD7 KDM2B KDM5C KDM6A KHDRBS1 KHDRBS2 KIAA0232 KIAA0825 KIAA0930 KIAA1614 KIF13B KIF21B KIF26B KIF2A KIR2DL4 KIT KIZ KL KLF12 KLF13 KLF5 KLF6 KLHDC4 KLHL1 KLRD1 KMT2B KMT5B KPNA1 KRABD3 KRAS KRR1 KRT71 KRT74 KSR1 KTN1 KY KYAT1 L3MBTL3 LACC1 LAG3 LAMP3 LAPTM4B LAX1 LBH LBR LCOR LCORL LCTL LDHAL6A LDHAL6B LDLRAD4 LETM2 LGALS3 LGALS9 LGMN LGR5 LIG4 LIM2 LIMD1 LIME1 LIMS1 LIN54 LIPC LIPG LIPM LITAF LLGL1 LMBR1 LMNB1 LMNTD1 LMOD3 LMTK2 LPAR6 LPCAT1 LPIN2 LPP LRATD1 LRBA LRFN2 LRFN3 LRFN5 LRIG1 LRIG2 LRP12 LRP5 LRP8 LRPPRC LRRC18 LRRC20 LRRC4 LRRC4C LRRC8C LRRC8D LRRFIP1 LRRN2 LRRN3 LRRTM4 LTBP1 LTBP2 LTV1 LUZP1 LUZP2 LY9 LYAR LYSMD4 LYST MAB21L1 MAB21L3 MACROD2 MAD2L1 MAF MALRD1 MAN1A1 MAN1C1 MAP2K1 MAP2K5 MAP3K14 MAP3K20 MAP3K5 MAP3K7 MAP3K8 MAPKAP1 MAPKBP1 MARK3 MARK4 MATCAP2 MATK MBD2 MBIP MBL2 MBNL1 MBNL2 MBOAT2 MBP MCCC2 MCF2L2 MCFD2 MCM3 MCM5 MCPH1 MCTP2 MCU MDGA2 ME3 MEAK7 MED11 MED15 MED27 MED29 MED9 MEF2A MEF2B MEF2C MEIS2 MEPCE MEPE MEX3C MGAM2 MGAT4C MGAT5 MICU2 MIOS MKKS MLANA MLC1 MLIP MMAA MMP16 MMP7 MMRN1 MMUT MND1 MORN3 MPHOSPH6 MPV17L MRFAP1 MRPL10 MRPL4 MRPS12 MRPS27 MRTFB MS4A6A MSANTD1 MSH3 MSN MSR1 MT1HL1 MTAP MTBP MTFR2 MTG1 MTHFD1L MTMR12 MTMR2 MTMR8 MTOR MTRF1 MTRR MTSS1 MTURN MTUS1 MTX3 MXRA7 MYB MYBL1 MYH10 MYLK2 MYLK4 MYO1B MYO1D MYO1E MYO1F MYO5A MYO7A MYOZ1 MYOZ2 N4BP1 NAA40 NAA50 NAB1 NACC1 NAMPT NANOS3 NAP1L1 NAPA NAPEPLD NAPG NARF NAV1 NAV2 NBAS NBEA NBPF8 NCALD NCAPG2 NCAPH NCK1 NCK2 NCOA1 NCOR2 NCR1 NDFIP1 NDFIP2 NDP NDST1 NDST4 NEB NECTIN1 NEDD4L NEDD9 NELL1 NENF NETO2 NEURL3 NF2 NFATC1 NFATC2 NFATC3 NFIB NFIL3 NFIX NFKBIA NGRN NHLRC3 NID1 NID2 NIFK NINJ2 NIPAL3 NISCH NKAIN2 NLN NLRC5 NMB NME6 NMRAL1 NMRK1 NMUR1 NNMT NOL10 NOL7 NOP58 NOS2 NOVA1 NPIPB11 NPIPB3 NPIPB6 NPM1 NPRL3 NPSR1 NPY NR5A2 NRG2 NRK NRN1 NRROS NSD2 NSFL1C NSMAF NSMCE2 NT5C1B NT5M NTNG2 NUAK1 NUBP1 NUDT12 NUMB NUP35 NXPH2 OAF OASL OCA2 OCSTAMP ODF1 OGDH OGDHL OGFRL1 OMA1 OPALIN OR10D3 OR1C1 OR2AE1 OR2T35 OR5B21 OR8G5 OR9K2 ORAI2 OSBP2 OSBPL3 OSBPL7 OSBPL8 OSGIN1 OSTF1 OTOL1 P2RX3 P2RX5 P4HTM PABPC1 PACSIN1 PALM2AKAP2 PAM PANX1 PAPOLA PAPOLG PAPPA2 PARD3 PARK7 PARM1 PARP11 PBRM1 PCCA PCDH11X PCDH15 PCDH17 PCIF1 PCLAF PCOLCE2 PCSK5 PDCD1 PDCD6IP PDCL3 PDE1C PDE4B PDE7B PDGFA PDGFD PDHA2 PDHB PDIA2 PDIA6 PDK1 PDS5A PDZRN4 PECAM1 PECR PER2 PER3 PEX14 PEX2 PFKFB3 PFKP PGAP3 PGBD1 PGBD2 PGBD3 PGD PHACTR1 PHACTR2 PHACTR4 PHB1 PHKB PHLDA1 PHLDA3 PHTF2 PI4KB PICALM PIGN PIGR PIGT PIK3AP1 PIK3R1 PIK3R5 PIKFYVE PIP4K2A PITPNM2 PKN2 PLA2G12B PLA2G4A PLA2G4C PLAC8L1 PLAT PLB1 PLCB4 PLCG1 PLCG2 PLCL2 PLCZ1 PLEC PLEK PLEKHA6 PLEKHB2 PLEKHD1 PLEKHO2 PLGLB2 PLK2 PLPP4 PLSCR1 PLXNA1 PLXNA4 PLXNC1 PM20D2 PMAIP1 PMF1-BGLAP PMFBP1 PNN PNPLA1 PNPLA4 PNPLA7 PNPLA8 POC1B PODXL POFUT4 POLI POLR1A POLR1C POMGNT2 POP1 POP4 POU2AF1 POU4F1 PPA1 PPARA PPARGC1B PPCDC PPIAL4D PPIB PPP1R12B PPP1R14C PPP1R15B PPP1R16B PPP1R21 PPP1R2C PPP1R8 PPP2R2C PPP2R3A PPP2R5C PPP3CC PPP4R2 PPP5C PPP6R2 PPTC7 PRDM1 PRDM10 PRDM14 PRDM15 PRDM2 PRDM8 PRDM9 PRELID2 PREP PREX1 PRF1 PRKAG2 PRKCB PRKCE PRKCH PRKCQ PRKX PROKR1 PRORP PROZ PRP4K PRR16 PRR20C PRR5L PRSS23 PRUNE2 PSAT1 PSD3 PSIP1 PSMA6 PSMB2 PSMC1 PSMD1 PSMD11 PSMF1 PSPC1 PSTPIP1 PTGER4 PTGES2 PTGIS PTGR3 PTH2R PTK2B PTP4A1 PTP4A2 PTPN14 PTPN22 PTPN3 PTPRD PTPRE PTPRG PTPRJ PTPRK PTPRM PTPRR PTPRS PTRHD1 PUM1 PUM3 PXDNL PXK PXN PYDC5 PYHIN1 QPCT QPRT QTMAN R3HCC1L R3HDM2 RAB10 RAB11A RAB12 RAB22A RAB25 RAB27A RAB2A RAB6B RAB7A RABGAP1L RABGEF1 RABL2B RAC2 RAD18 RAD23B RAD51D RAD52 RAF1 RALGAPA2 RAMP1 RANBP9 RAP1A RAP1GAP2 RAP1GDS1 RAP2B RAPGEF1 RAPGEF3 RAPGEF4 RARRES1 RASGEF1A RASGEF1B RASGRF2 RASGRP1 RASSF2 RASSF5 RASSF9 RB1CC1 RBM20 RBM33 RBM38 RBMS1 RBPJ RBPMS2 RCAN3 RCBTB2 RCN1 REDIC1 REEP5 REG3A REG3G REL RELB RELN RERE RERGL RFK RFPL3 RFPL4AL1 RFX1 RFX4 RFX7 RGS1 RGS17 RGS9 RHBDD2 RHEB RHOD RHOU RIC8B RIMS2 RIMS3 RIN1 RIN2 RIN3 RIPK1 RIPOR2 RIT2 RLF RMDN3 RNF141 RNF152 RNF157 RNF169 RNF215 RNF225 RNF38 RNF4 RNF40 RNLS ROBO1 ROCK2 RORA RPA1 RPA3 RPH3A RPL10L RPL35 RPL39 RPL39L RPRM RPS10 RPS14 RPS26 RPS4X RPS6KA2 RRAD RRAS2 RRBP1 RRP1B RSU1 RTKN2 RTN4IP1 RTP3 RTP5 RTTN RUMY2 RUMY4 RUNX1 RUNX2 RUVBL1 RYK S100A10 S100A2 S1PR1 S1PR4 S1PR5 SAA1 SAA2 SACK1C SACK1D SACS SAMD3 SAMD4A SAMD5 SAMHD1 SATB1 SBDS SBK1 SBSPON SCAF11 SCAF8 SCAMP2 SCAPER SCARB1 SCGB1A1 SCGB2A2 SCLY SCML4 SCN3A SCRN3 SCUBE3 SDC1 SDC4 SDHAF3 SDK1 SDR42E1 SEC22C SEC24D SECISBP2 SEL1L SEL1L3 SELENOS SEMA3E SEMA4D SEMA6D SEPHS2 SERF2 SERP2 SERPINB6 SERPINB9 SESTD1 SETBP1 SETDB2-PHF11 SFI1 SFMBT2 SFT2D1 SFT2D3 SFTPB SFXN2 SGCA SGMS1 SGMS2 SGSM1 SH2D1A SH3BP5 SH3GL2 SH3RF2 SH3YL1 SHC4 SHISAL1 SHISAL2A SIAH1 SIGLEC15 SIK3 SIM1 SIPA1L1 SIPA1L2 SIRPG SLA SLA2 SLAIN1 SLAMF1 SLAMF7 SLC14A2 SLC15A4 SLC16A7 SLC18A1 SLC19A2 SLC1A1 SLC1A2 SLC24A1 SLC24A4 SLC25A15 SLC25A19 SLC25A24 SLC25A26 SLC25A34 SLC25A38 SLC25A44 SLC25A51 SLC2A5 SLC30A6 SLC35B1 SLC35D4 SLC35E1 SLC35E2B SLC35F2 SLC35F3 SLC38A1 SLC38A11 SLC38A4 SLC39A10 SLC3A2 SLC44A1 SLC45A3 SLC4A4 SLC4A7 SLC5A3 SLC66A3 SLC6A15 SLC6A20 SLC6A3 SLC6A4 SLC6A6 SLC7A10 SLC8A1 SLC9C2 SLCO3A1 SLCO4C1 SLF1 SLFN11 SLIT2 SLITRK1 SLITRK6 SMAD7 SMARCA2 SMARCAD1 SMARCAL1 SMC3 SMCO1 SMG1 SMG6 SMG9 SMIM20 SMIM30 SMIM43 SMNDC1 SMOX SMPD1 SMYD2 SMYD3 SNAP47 SNAPC3 SND1 SNN SNTB2 SNX10 SNX13 SNX8 SNX9 SOBP SOCS1 SORL1 SOS2 SOX6 SP100 SP140L SP4 SPAG17 SPAG6 SPATA13 SPATA31D1 SPATA31H1 SPATA6 SPATA6L SPIDR SPMIP3 SPNS3 SPOCK3 SPON2 SPOPL SPP1 SPP2 SPRED1 SPRED2 SPRY1 SPSB1 SPTLC1 SPTLC2 SPTLC3 SPX SRC SREBF2 SRGAP2B SRGN SRP68 SRPK1 SRPK2 SRRM2 SRSF3 SSPN SSTR4 SSUH2 ST3GAL1 ST6GALNAC4 ST8SIA1 ST8SIA6 STAM STAMBP STARD3NL STARD4 STAT3 STAT4 STAT5B STIL STIM2 STIMATE-MUSTN1 STK10 STK17A STK31 STK32C STK39 STMND1 STOM STOML1 STS STX11 STX3 STXBP4 SUB1 SUGP2 SUPT4H1 SUSD1 SVIL SYCE3 SYK SYNE1 SYNE2 SYNE3 SYNJ2 SYTL2 TAB2 TACR2 TAF1B TAFA2 TAGAP TANC2 TANK TAOK3 TAPT1 TAX1BP1 TBC1D1 TBC1D14 TBC1D31 TBC1D32 TBC1D4 TBC1D9 TBCA TBCEL TBKBP1 TBL1X TBL1XR1 TBX21 TCAF1 TCAIM TCF12 TCOF1 TDRD3 TEC TECRL TENM4 TENT5C TESPA1 TEX13D TEX2 TEX28 TEX29 TEX47 TEX48 TEX51 TEX55 TFEB TFEC TFRC TGFBR1 TGFBR2 TGFBR3 TGFBRAP1 THADA THAP6 THBS1 THEM4 THEMIS THOC1 THOP1 THY1 TIAM2 TIGIT TIMD4 TIMP3 TIMP4 TKTL1 TLE1 TLE3 TLE4 TLL1 TLR10 TLR5 TM4SF19 TMBIM1 TMC1 TMC3 TMCO4 TMED10 TMED6 TMEM131 TMEM14C TMEM154 TMEM158 TMEM161B TMEM178B TMEM181 TMEM185B TMEM200A TMEM200C TMEM217 TMEM242 TMEM244 TMEM39A TMEM63C TMEM72 TMPRSS2 TMPRSS4 TMT1A TMTC3 TNFAIP3 TNFAIP8 TNFRSF1B TNFRSF8 TNFRSF9 TNFSF11 TNFSF14 TNFSF15 TNFSF18 TNFSF4 TNFSF8 TNFSF9 TNIP3 TNR TNS4 TOB1 TOP1 TOX TOX2 TP53I11 TP53INP1 TP63 TRABD2A TRAF1 TRAF3 TRAF3IP3 TRAF5 TRAK1 TRAM2 TRAPPC2 TRERF1 TRIB1 TRIB2 TRIM2 TRIM25 TRIM26 TRIM29 TRIM32 TRIM35 TRIM49 TRIM56 TRIM62 TRIM69 TRIM9 TRIOBP TRIP13 TRIQK TRMT44 TRMT6 TRMU TRPS1 TRPV3 TSEN15 TSLIG1 TSLIG3B TSN TSPAN14 TSPAN15 TSPAN17 TSPAN18 TSPAN2 TSPAN4 TSPAN5 TTC38 TTC39B TTC39C TTLL1 TTLL5 TTPAL TTYH3 TUBGCP3 TUT1 TUT7 TVP23C TWIST1 TXK TXNDC11 TXNDC2 TXNL1 TXNRD3 TYROBP TYRP1 UAP1 UBA3 UBAP2 UBASH3A UBASH3B UBE2E1 UBE2E3 UBE2F UBE2G1 UBE2W UBIAD1 UCP3 UEVLD UFL1 UFSP1 UGGT2 UGP2 UGT2B17 UGT2B28 UHRF2 ULK3 UMODL1 UNC13B UPF1 UQCRFS1 URB2 USH2A USP10 USP11 USP24 USP25 USP3 USP34 USP48 USP7 UTRN UXS1 VANGL2 VAPA VAPB VAV3 VCAM1 VCL VCX3A VDR VEGFA VIT VOPP1 VPS26C VPS37B VRK1 VRK2 VRK3 VSIR WARS1 WDFY1 WDR20 WDR25 WDR37 WDR43 WDR7 WEE1 WFS1 WHRN WIPF3 WNK1 WNT16 WSB1 WWOX WWP2 XCR1 XDH XIRP1 XIRP2 XPA XPO1 XPO7 XPR1 XYLT1 YBX1 YRDC YWHAQ YWHAZ ZAP70 ZAR1L ZBP1 ZBTB10 ZBTB17 ZBTB2 ZBTB20 ZBTB24 ZBTB32 ZBTB35 ZBTB38 ZBTB7A ZC2HC1A ZC3H12C ZC3H15 ZC3H18 ZC3HAV1 ZC3HAV1L ZCCHC17 ZCCHC2 ZDHHC11 ZDHHC14 ZDHHC18 ZDHHC19 ZFAND2A ZFP36L1 ZFP62 ZFP64 ZFPM1 ZFPM2 ZFYVE28 ZFYVE9 ZMYM1 ZMYND11 ZNF143 ZNF236 ZNF280D ZNF281 ZNF285 ZNF292 ZNF365 ZNF367 ZNF586 ZNF638 ZNF644 ZNF652 ZNF664 ZNF678 ZNF704 ZNF717 ZNF750 ZNF777 ZNF782 ZNF79 ZNF80 ZNF821 ZNF843 ZSCAN2 ZSCAN25 ZSWIM4 ZSWIM6

Column: NIHMS1769771-supplement-Supplemental_Table_2.xlsx-YFV_RNA_sig_gmx-YFV_T_Mem
Genes (286): ACTN1 ACVR1B ACVR1C ACVR2A ADARB1 ADGRL1 AKT3 AMIGO1 ANAPC16 ANKRD12 ANKRD42 ANO9 APBB3 AREG ARHGAP5 ARL4A ARRB1 ATN1 AXIN2 BACH2 BBS9 BCL11B BCL2 BEX2 BIRC3 BTG1 CACNA1I CAMSAP2 CAPN3 CAPRIN2 CASK CBX7 CCDC85C CCDC88A CCR7 CDC14A CDC42BPB CDC50B CEP126 CEP170 CEP68 CFAP44 CISH CKAP4 CORO2A CPQ CREBL2 CRTAP CRYBG3 CYB561 DCHS1 DCUN1D4 DGKA DHRS3 DHX32 DMTN DOCK3 DOCK7 DOCK9 DSEL DUSP8 DYNLT3 EEF1B2 EIF1AD EIF4A2 ELAPOR1 ENO2 EPHX2 EVA1C EXOC6B EXPH5 FAM153A FAM169A FGF9 FGFRL1 FLT4 FOXK1 FTH1 GABBR1 GARRE1 GCNT4 GCSAM GGT7 GNG7 GPR132 GPRASP1 GSTM3 HABP4 HID1 HIPK2 HOOK1 IDS IER5 IGF1R IL6R IL7R IQCN IRF2BP2 IRS2 ITGA6 ITPKB JADE1 JADE2 JUNB KCNA3 KCNQ1 KDM6B KDSR KIF5C KLHL3 LGMN LMO7 LSR LTBP3 LYPD3 MAL MAML2 MAML3 MAP9 MBTPS1 MCF2L MEGF6 MGA MID2 MLXIP MX2 MYBL1 MYO15B NBPF15 NCR3LG1 NELL2 NEO1 NFIA NFIC NKX3-1 NLRP6 NME4 NOL4L NPTXR NR3C2 NRBP2 NSG1 NT5E NUAK2 NXF1 NXT1 OBSCN OXNAD1 PAIP2B PATJ PCNX2 PCSK5 PDE3B PDE4B PDE9A PER1 PER2 PGGHG PHC3 PHF1 PIK3IP1 PLAC8 PLCB1 PLEKHB1 PLP2 PLXDC1 POU6F1 PPM1K PPP1R13B PRAG1 PRKAG2 PRKCE PRNP PTCH1 RALGAPA1 RASGRF2 RCAN3 RECK RGMB RIMKLB RNF130 RNF144A RNF157 RNF24 RPL22 RPL3 RPL30 RPS12 RPS25 RPS27 RPS3A RPS6 RPS6KA2 RRAGD RSBN1 S1PR1 SAMD12 SBDS SCML1 SCRN1 SDK2 SEMA4F SH3BGRL2 SLC26A11 SLC44A1 SNN SNX30 SNX9 SOCS3 SORBS3 SPART SPEF2 SPINT2 SPOCK2 SSBP2 ST3GAL1 STARD9 STN1 STX16 STXBP1 SVIL SVIP SYDE2 SYTL3 TAB2 TAMALIN TANC2 TCAF1 TCEA3 TCF7 TCF7L2 TEC TIMM10B TIMP1 TMEM25 TMEM63A TMEM65 TMEM88 TMOD2 TNFRSF10B TNFSF8 TNRC6C TRABD2A TRPC1 TSC22D2 TSPYL1 TSPYL2 TTC3 TTC9 TUBB2A TUBE1 TXK UFM1 VSIG1 WWC2 ZBTB10 ZBTB18 ZBTB20 ZBTB25 ZBTB4 ZC3H6 ZDBF2 ZDHHC2 ZFYVE9 ZMAT1 ZNF165 ZNF208 ZNF280B ZNF329 ZNF395 ZNF483 ZNF506 ZNF516 ZNF528 ZNF540 ZNF550 ZNF571 ZNF600 ZNF83 ZNF844 ZNF862 ZSCAN18 ZSWIM1 ZSWIM5 ZXDB ZYG11B

Column: NIHMS1769771-supplement-Supplemental_Table_2.xlsx-YFV_RNA_sig_gmx-YFV_T_Eff
Genes (297): ACAA2 ACTB ACTG1 ACTN4 ACTR2 ADGRA3 AFF3 AGK AIFM1 APBB1IP APOBEC3C APOBEC3F ARHGAP11A ARHGAP18 ARPC2 ARPC3 ARPC4 ASF1B ATAD2 ATAD5 ATG3 ATP5F1A ATP5F1C ATP5PB AURKA BARD1 BCAT1 BCL2L11 BLM BLMH BRCA1 BRCA2 BRIP1 BUB1 CACYBP CAP1 CAPRIN1 CAPZA1 CAPZB CASP3 CASP4 CBX5 CCNA2 CCNB1 CCNB2 CCNE2 CCNF CD109 CD38 CD74 CDC123 CDC20 CDC25A CDC6 CDC7 CDCA5 CDCA7 CDCA7L CDCA8 CDK1 CDK2AP1 CDKN3 CENPE CENPF CENPO CENPU CEP41 CEP78 CHAF1A CHAF1B CHEK1 CHP1 CIP2A CIT CKAP5 CLDND1 CLSPN CLTA CLTC COPB2 CORO1C COTL1 COX5A COX6A1 CPSF3 CRIM1 CTSC DBI DCLRE1A DCP2 DECR1 DENND1B DEPDC1B DHFR DLGAP5 DNAJC9 DSCC1 DTL E2F1 ELOVL5 ERMP1 ETFA EXO1 EZH2 FAM111B FANCA FANCI FBXO5 FEN1 FKBP1A FOXM1 GAPDH GDI2 GEN1 GGCT GINS2 GK5 GMNN GSR H1-5 H2AC14 H2AC16 H2AZ1 H2BC12 H2BC14 H2BC9 H3C10 H3C12 H3C2 H3C3 HAT1 HDAC1 HDGF HELLS HJURP HLA-DRB1 HLA-DRB5 HMGA1 HMGB2 HMGN2 HNRNPA2B1 HNRNPD HNRNPF HSPA4 HYCC1 IDH2 IFI16 IKZF2 KIAA0825 KIF11 KIF14 KIF15 KIF18A KIF18B KIF20A KIF23 KNTC1 LBR LGALS9 LIMS1 LMNB1 MCM10 MCM2 MCM3 MCM4 MCM5 MCM6 MCM7 MDH2 MELK MIS18BP1 MKI67 MMS22L MND1 MRPL13 MSH6 MSN MTCH2 MTFR2 MTHFD1 MYBL2 MYL6 NCAPD2 NDC80 NDUFB3 NDUFB9 NDUFS2 NEIL3 NEK2 NOP10 NSD2 NUDT21 NUF2 NUSAP1 OSTF1 PARK7 PCLAF PCNA PDZD11 PFN1 PGAM1 PHGDH PICALM PKMYT1 PLK4 POLA1 POLD3 POLE POLQ POMP PPIA PPM1G PPP1CA PRDX3 PRF1 PRR11 PSAT1 PSMA2 PSMA4 PSMA5 PSMB2 PSMB3 PSMB6 PSMB8 PSMC3 PSMD2 PSME2 PTPN22 PTTG1 RAB8B RACGAP1 RAD51AP1 RAN RBBP8 RCC2 RFC1 RHOA RMI2 SCD SEC11A SEM1 SERBP1 SGO1 SGO2 SH2D1A SHMT2 SKA1 SKA3 SLC25A5 SLF1 SMARCE1 SMC2 SMC3 SMC4 SMC6 SMS SNRPD1 SNX5 SPAG5 SPC25 SRGAP2 SSBP3 SSRP1 STARD7 STIL STK39 STMN1 TBC1D1 TCF19 TFDP1 TICRR TIMELESS TK1 TOP2A TPM4 TRIB2 TSPOAP1 TTK TUBA1B TUBA1C TUBB TYMS UBE2A UBE2C UBE2T UBR7 UCP2 UHRF1 USP1 VCL WDHD1 WDR1 WDR76 YWHAE YWHAQ ZCRB1 ZWINT

Column: NIHMS1769771-supplement-Supplemental_Table_2.xlsx-YFV_RNA_sig_gmx-Tpex
Genes (60): ASTL C1orf21 CCL4 CCR5 CD74 CIITA CST7 CX3CR1 DTHD1 DUSP2 DUSP4 E2F3 ENC1 EOMES F2R FCRL3 FCRL6 FGFBP2 FGR GZMA GZMH GZMK HLA-DMA HLA-DPA1 HLA-DPB1 HLA-DRA HLA-DRB1 HLA-DRB5 IFNG LGR6 LPCAT1 LYST MAF MAP3K8 MS4A1 NEU1 NKG7 PACSIN1 PAM PATL2 PDCD1 PLCG2 PLEK PLXND1 PRF1 PRR5L PYHIN1 RGS1 RTP5 SGPP2 SLAMF7 ST8SIA1 SYNE1 TBKBP1 TBX21 TIGIT TOX TP53I11 TRPS1 ZEB2
